Paper: PMC12071624
Gene lists read by software from the paper's tables and supplementary files (Rummagene). Names were converted to human gene symbols, whatever the organism studied; row order is not kept.

Column: ijms-26-04208.nxml-Table_1-Gene
Genes (8): ACTB IL6 CNR2 B2M GAPDH CNR1 HPRT1 IL10
